Source: Rummagene, which extracts columns of genes from supplementary tables. Genes are given as human symbols even where the study used another organism, and not in the table's order.

Genes (6): MATN1 WDTC1 EMP1 ATP8A2 NT5C2 GFER
Column: ao7b01293.nxml--anion
Caption: = 1·anion + EY, which are dependent on the experimental conditions, are listed in **Table 1**  Conditional Constants (Kcon) for Various Anions for the Equilibrium: 1·EY + Anion = 1·Anion + EY, As Measured by the Indicator Displacement Assay in Water at pH 7.4aGMPAMPUMPTMPCMPADPATPHPO42–

Paper: PMC5709781
